Source: Rummagene, which extracts columns of genes from supplementary tables. Genes are given as human symbols even where the study used another organism, and not in the table's order.

Genes (364): EGR3, CDX2, RXRG, YY1, FOXC1, GLI2, ZIC4, MNT, HMBOX1, MAFG, FOXP2, SNAI2, PRDM1, OLIG3, NFKB1, MLXIPL, LBX1, TGIF2, RAX, FOXO6, ERG, SCRT1, CEBPE, MSC, NKX6-1, NFIA, CEBPG, LMX1B, MTF1, ZBTB7C, TP73, EGR1, USF2, ESR1, PITX3, REST, HEY2, SOX8, HSF2, HOXB13, FOXO4, NFATC2, RREB1, GRHL1, NR3C1, VAX2, IRF2, HINFP, UNCX, GBX2, SP3, SP1, ISL2, TP63, RORA, GSC, HOXC12, NKX2-3, GCM2, ELK1, POU3F4, LHX6, CLOCK, MSX2, PROP1, ETV3, SOX9, ESR2, INSM1, JUN, TBX21, GMEB2, TFEC, RARA, NFAT5, DUXA, ZNF410, RUNX1, SPI1, ZBTB18, ONECUT2, TBX5, FIGLA, TFAP2B, LHX2, ID4, FOS, LEF1, BATF3, STAT1, BHLHE22, MEIS2, BHLHE41, LIN54, NOTO, HOXB2, FOXG1, FOXI1, E2F8, TBR1, ETV4, NKX3-2, ZNF740, TFE3, HNF1B, PROX1, FOXC2, KLF16, NR3C2, HOXD13, HNF1A, MEOX1, ETV1, TBX2, OTX1, PAX9, SPIB, ZBTB33, ELF4, CEBPB, EBF1, ALX3, HOXA10, CREB3L1, VSX2, FOXD1, KLF13, CREB3, ISX, POU4F1, TFAP4, PAX7, EOMES, PBX1, GLIS1, SREBF2, NFIL3, BHLHE40, ZNF143, DBP, IRF7, POU3F2, SCRT2, POU6F1, MAX, NR2F1, FOXB1, DUX4, ELF3, ELK3, MYBL1, IRF9, FOSL1, NR4A2, TCF3, POU2F1, PAX3, NFE2, NEUROD2, BARX1, GATA2, NFIC, RUNX3, PAX5, MNX1, SOX21, REL, POU6F2, PAX1, TCF4, GSX2, NKX2-8, HLF, TEAD1, BSX, ZEB1, SOX10, SOX4, SRY, HSF4, MIXL1, E2F1, PKNOX1, TBX15, RUNX2, TGIF1, HOXA2, MAFK, ESX1, GLIS3, HOXD12, HOXD11, HNF4G, LBX2, FOXL1, FOXF2, RFX5, ONECUT1, MEF2C, HLTF, ONECUT3, OTX2, SP4, E2F7, MZF1, EHF, FOXD2, SHOX, OLIG1, GCM1, PDX1, ATF4, FOXO3, ZBTB7B, POU3F3, TCF7L2, PRRX1, EMX2, GATA5, DLX6, SMAD3, NR2C2, NRF1, PLAG1, FEV, ETS1, ETV2, CENPB, TFCP2, E2F6, POU3F1, MLX, RFX2, ZBED1, RFX3, YY2, SPIC, TBXT, POU1F1, NFKB2, GSC2, MEIS3, MEF2A, ETV6, NKX6-2, TEAD4, EMX1, NFIX, NEUROG2, SP2, CUX1, SP8, JUND, HES5, BCL6B, HSF1, HOXA5, TFAP2C, HOXC13, RAX2, KLF14, STAT3, PKNOX2, TBX4, CEBPD, ZNF263, EGR2, ESRRB, RXRB, OLIG2, HEY1, TBX19, ZNF354C, ELK4, EN1, NFYA, CDX1, BARHL2, IRF1, LMX1A, XBP1, TEF, ERF, SRF, MYF6, USF1, ZIC3, ZIC1, GATA3, PAX4, CUX2, NHLH1, VAX1, HESX1, FOXA1, DMRT3, POU2F2, TFAP2A, FOXH1, TBX20, MEIS1, NFATC1, MEF2D, FOXP3, ELF1, POU4F2, ELF5, PHOX2A, TBX1, E2F4, E2F2, PPARG, IRF8, FOSL2, EVX2, KLF5, MGA, HOXC10, CREB1, ZBTB7A, MSX1, ATF7, ETV5, POU5F1B, JDP2, CEBPA, HIC2, THAP1, HOXB3, E2F3, SPDEF, EGR4, RHOXF1, MAFF, JUNB, GLIS2, HOXA13, RELA, HOXC11, FLI1, MEOX2, TEAD3, MEF2B, NFATC3, EN2, CTCF, GBX1, GSX1, NFYB, FOXP1, SREBF1, BHLHE23, NRL, EVX1, POU4F3, TP53, TFEB, TBP, RFX4, VENTX, VSX1, LHX9, HES7, MYBL2
Column: 12864_2018_4564_MOESM4_ESM.xlsx-results-TF_Name
Caption: We identified 19 over-represented TF binding profiles (Fig. **4**)  Detailed candidate RFX regulator oPOSSUM3 scanning results using JASPAR 2016 core vertebrate TF binding profiles. Transcription factor binding sites (TFBS) scanning results from oPOSSUM3 within the promoter and enhancer regions of RFX1–8 using the CORE vertebrate TF binding profiles in JASPAR 2016. Included are the DNA regions that were considered as foreground and the following TF binding site details: SP2 (specificity protein 2) (JASPAR profile MA0516.1) and ESR1 (estrogen receptor alpha) (MA0112.3). (XLSX 50 kb)

Genes (8): RFX5, RFX3, RFX1, RFX7, RFX8, RFX2, RFX4, RFX6
Column: 12864_2018_4564_MOESM3_ESM.docx-0-Gene_name; 12864_2018_4564_MOESM3_ESM.docx-1-Gene_Name
Caption: allowed us to determine TSS locations and expression profiles. In order to connect the **3**  Supporting tables, figures and supplementary references. Table S1. Summary of RFX1–8 expression data and novel transcript validation. Table S2. Positions of functional domains encoded by RFX transcripts. Table S3. Experimentally proven, direct RFX target genes in humans from the literature. Table S4. Human X-box motifs selected from the JASPAR database. Table S5. Experimentally validated human X-box motif sequences in promoter regions that were captured by the scanning criteria. Table S6. Experimentally validated human X-box motif sequences that were either in distal regions or that were not captured by the scanning criteria. Table S7. RFX correlated enhancers within +/− 500 kb of RFX TSS locations. Table S8. Primer sequences for novel RFX transcripts validation. Table S9. Verified novel RFX transcript sequences. Table S10. siRNA sequences for candidate RFX regulators. Table S11. qPCR primer sequences and amplification efficiencies for validation of candidate RFX regulators. Figure S1. Human RFX1–8 DBD protein sequence alignment. Supplementary references. (DOCX 424 kb)

Genes (22): TMEM138, HLA-B, MYC, FGF1, PADI1, TMEM216, KIF3A, CD70, INS, DNAAF4, MAP1A, DCDC2, KIAA0319, ADGRG1, COL1A2, PTPN6, ITGAL, TGFB2, HLA-DRA, ALMS1, RFX1, IL5RA
Column: 12864_2018_4564_MOESM3_ESM.docx-2-FANTOM5_symbol

Genes (16): CD70, RFX1, PADI1, MAP1A, TMEM138, HLA-B, KIAA0319, ALMS1, ADGRG1, DCDC2, TMEM216, COL1A2, DNAAF4, INS, HLA-DRA, KIF3A
Column: 12864_2018_4564_MOESM3_ESM.docx-2-Direct_RFX_target_gene

Genes (6): ALMS1, COL1A2, CD70, MAP1A, HLA-DRA, FGF1
Column: 12864_2018_4564_MOESM3_ESM.docx-4-Direct_RFX_target_gene

Genes (9): RFX2, RFX5, SP2, HSP90AB1, HPRT1, RFX1, ESR1, RFX7, RFX3
Column: 12864_2018_4564_MOESM3_ESM.docx-10-Gene

Paper: PMC5838959
